Gene lists read by software from the paper's tables and supplementary files (Rummagene). Names were converted to human gene symbols, whatever the organism studied; row order is not kept.

Genes (6): GAPDH, IL10, IL11, IL6, VCAM1, VEGFA
Column: fonc-14-1412660.nxml-Table_1-Genes

Paper: PMC11347301
